Paper: PMC8113870
Gene lists read by software from the paper's tables and supplementary files (Rummagene). Names were converted to human gene symbols, whatever the organism studied; row order is not kept.

Column: fphar-12-636352.nxml--Protein
Caption: renal tubular epithelial cells. The basic characteristics of these 51 genes are shown in **Table 1**  Drug transporters and their coding genesMDR1MDR3BSEPMRP1MRP2MRP3MRP4MRP5MRP6MRP7BCRPRhCGGLUT9NDCBESGLT2SMCT1SMCT2B (0) AT3LAT2b (0,+) ATNHE3NAS1UT2PEPT1PEPT2OCT1OCT2OCT3OCTN1OCTN2OAT1OAT2OAT3OAT4SAT1PendrinCFEXSUT2CNT1CNT2CNT3ENT1ENT2NPT2aMATE1MATE2OATP1A2OATP2B1OATP3A1OATP4A1OATP4C1
Genes (32): ABCB11, ABCB4, ABCC3, ABCC4, ABCC5, ABCG2, LAT2, SAT1, SLC13A1, SLC15A1, SLC15A2, SLC22A4, SLC22A5, SLC22A7, SLC22A8, SLC28A1, SLC28A2, SLC28A3, SLC29A1, SLC29A2, SLC47A1, SLC47A2, SLC4A8, SLC5A12, SLC5A2, SLC5A8, SLC9A3, SLCO1A2, SLCO2B1, SLCO3A1, SLCO4A1, SLCO4C1
